Paper: PMC6492407
Source: Rummagene, which extracts columns of genes from supplementary tables. Genes are given as human symbols even where the study used another organism, and not in the table's order.

Column: 12885_2019_Article_5611.nxml--Factors
Caption: two-fold MUC16 release increased in conditioned medium relative to the control, which included OV401, OV4**3**  Effect of selected soluble factors on MUC16 release in HPMCsIL-6IL-10TNFαLeptinHGFCCL7CCL8CCL16CCL20CXCL1
Genes (8): CCL16, CCL20, CCL7, CCL8, CXCL1, HGF, IL10, IL6
